Paper: PMC10896956
Source: Rummagene, which extracts columns of genes from supplementary tables. Genes are given as human symbols even where the study used another organism, and not in the table's order.

Column: fcimb-14-1354410.nxml-Table_2-Significantly_upregulated_genes
Genes (8): AMHR2 CEBPB CTSK EDA2R IRF7 NAIP P2RX7 TNFRSF1B

Column: fcimb-14-1354410.nxml-Table_2-Unnamed_3
Genes (6): CX3CR1 CXCR4 FOS IRF5 IRF7 ISG15

Column: fcimb-14-1354410.nxml-Table_2-Unnamed_4
Genes (5): AMH CCL5 IL27RA JUN RIGI

Column: fcimb-14-1354410.nxml-Table_2-Unnamed_5
Genes (6): CCL5 FOS IFNA14 IL11 IL4 JUN

Column: fcimb-14-1354410.nxml-Table_2-Unnamed_6
Genes (5): BIRC3 BMP5 CCL5 IRF9 JUN

Column: fcimb-14-1354410.nxml-Table_2-Unnamed_7
Genes (5): BCL3 BIRC3 IFNA14 IL17F TNFRSF9

Column: fcimb-14-1354410.nxml-Table_3-Gene_Name
Genes (19): CAPZA1 CFL1 DDB1 DDX17 FABP5 GFAP H2AZ1 H2BC13 HNRNPA1 HNRNPH1 MB21D2 MYL6 POF1B POLR2H PTMA SEPTIN9 SNRNP70 TOP2B TUBA4B
